Gene lists read by software from the paper's tables and supplementary files (Rummagene). Names were converted to human gene symbols, whatever the organism studied; row order is not kept.

Genes (12): CXCL5, CXCL9, CXCL6, CXCL10, PF4, PPBP, CXCL12, CXCL1, CXCL8, CXCL2, CXCL3, CXCL11
Column: 41420_2023_Article_1524.pdf-2-CXCL

Paper: PMC10314943
